Paper: PMC4054677
Gene lists read by software from the paper's tables and supplementary files (Rummagene). Names were converted to human gene symbols, whatever the organism studied; row order is not kept.

Column: gb-2013-14-8-r87-S6.TXT--SUMF1
Caption: these novel fusion breakpoints, we generated two independent paired-end RNA-seq datasets (SKBR3-1 and SKBR3-2; 7**6**)  Additional file 6A list of 124 fusion breakpoints (42 gene pairs) produced by Tophat-fusion from the validation RNA-seq data  Click here for file
Genes (35): ACOT11, ANKHD1-EIF4EBP3, ATAD5, CAMK2G, CCDC85C, CSE1L, CSNK2A1, CTNNBL1, CYTH1, DOCK9, GNG12, ITCH, JMJD1C, KLHDC2, MFAP3, NCOA2, NEBL, PALLD, PBRM1, PCBD2, PCED1B, PKIA, PREX1, PRR4, PTCD3, RPS24, RTP2, SAMD12, SCARB1, SUMF1, TAF2, TATDN1, TBC1D31, TOX2, TPD52

Column: gb-2013-14-8-r87-S6.TXT--LRRFIP2
Genes (34): ASIC2, CALB1, CBR4, CEP112, COLEC10, CPNE1, DHX35, EIF3H, FLVCR2, GALNT10, GSDMB, HNRNPA2B1, KCNB1, LRRFIP2, MB21D2, MRPL13, MRPS28, MTSS1, NEBL, PCDH1, PREX1, RARA, REEP3, RPS21, SEPTIN9, SETD3, SNTB1, STAU1, TLK2, UBC, VCL, VSTM2L, WDR82, ZNF704

Column: gb-2013-14-8-r87-S4.TSV--gene1
Caption: For comparison purposes, we ran nFuse-0.1.**4**  Additional file 4A list of 1,994 candidate gene fusions predicted by nFuse-0.1.4  Click here for file
Genes (801): ABCA4, ABCC5, ABCG5, ABHD16A, ABL1, ABR, ACBD5, ACOT7, ACP1, ACSL4, ACTR2, ACTR3B, ACVR1, ADAM23, ADAMTS10, ADAMTS2, ADAT2, ADCK1, ADGRE3, ADGRF5, ADTRP, AFDN, AFF3, AFG3L2, AGBL2, AGPS, AIRE, AKAP12, AKT3, ALDH1A2, ALKAL2, ALMS1, ALPL, ANKHD1, ANKRD26, ANKRD6, ANKS1B, ANO2, ANXA13, ANXA9, AP3B1, APOL1, ARHGAP10, ARHGAP19, ARHGAP31, ARHGAP45, ARHGEF10L, ARHGEF11, ARHGEF40, ARL13A, ARMCX4, ARRB1, ARRDC1, ASAP2, ASAP3, ASH1L, ASIC2, ASMTL, ASXL3, ATF7, ATG10, ATL1, ATP23, ATP2B2, ATP2B4, ATP6V0A1, ATP6V0E1, ATP6V1A, ATP7A, ATP8A2, B4GALT5, BABAM2, BACH2, BAIAP2L2, BANP, BBS1, BCAS3, BCL2, BCORL1, BDP1, BICC1, BLVRA, BOLL, BRD3, C11orf65, C6orf132, C8orf76, CA10, CA6, CAB39L, CACNA1B, CACNA2D4, CAMK2D, CAPZB, CASZ1, CATSPERD, CBLC, CCDC197, CCNJL, CD19, CD99, CDC14B, CDC42BPB, CDH3, CDK17, CDK19, CDK7, CDKL5, CDO1, CDS2, CEACAM16, CEMIP, CEMIP2, CENPI, CEP131, CERCAM, CFAP251, CFD, CGNL1, CHD7, CHD9, CHRDL1, CHRM1, CHRNA9, CHST9, CLGN, CLIP1, CLN3, CLNS1A, CLPTM1, CLPX, CLSTN2, CLTC, CLVS1, CLYBL, CMPK1, CMSS1, CNGB1, CNOT4, CNST, CNTNAP2, CNTNAP4, CNTNAP5, COL11A2, COL12A1, COL23A1, COL27A1, COL5A3, COMMD1, COP1, CORO2B, CPNE5, CRABP2, CREBRF, CRK, CSNK1A1, CSNK1D, CTNNBIP1, CTNND1, CYP4F3, DAAM1, DAD1, DAP3, DCHS2, DDR2, DDX21, DDX54, DENND5A, DENND5B, DERA, DERL1, DGCR2, DIP2B, DIS3L, DIS3L2, DLG2, DNAH10, DNAH12, DNAJA1, DNAJC27, DNM2, DOK5, DPM1, DPPA3, DRC11, DSC3, DSCAM, DSCAML1, DST, DTWD2, DTX2, DYNC2H1, DYNLL1, EED, EFCAB5, EFCAB6, EFL1, EHMT1, EIF2B3, EIF3A, EIF3H, EIF4G3, ELAVL2, ELMO2, ELOVL5, ENTREP2, EPB41L1, EPS15, EPX, ERCC5, ERI3, ESPN, ETF1, EVI5, EXOC4, EYA1, EYA3, F8, FBLN1, FBLN7, FBXO36, FCHO2, FER, FER1L6, FERMT2, FGD6, FGF18, FHIT, FHL3, FIP1L1, FLACC1, FLNB, FLNC, FLT3, FMNL2, FMR1NB, FNDC3A, FOXO3, FOXP1, FSTL3, FXYD7, G3BP1, GAB3, GABARAPL1, GALNT13, GALNT2, GAREM2, GDF7, GGH, GIGYF2, GIPC2, GLB1, GNA13, GNB4, GNE, GNPTAB, GOT1L1, GPATCH8, GPC3, GPHN, GPHRA, GRAMD1B, GRB2, GRIA2, GRID2, GRIN3A, GRINA, GRM4, GRM5, GSR, GUCY1A2, H2AZ2, HAAO, HADHB, HAGHL, HARS1, HBS1L, HDAC8, HECTD3, HES2, HFM1, HGSNAT, HIBCH, HIF1AN, HIPK2, HMGCL, HNRNPC, HOMER2, HOOK3, HOXC13, HRH1, HS6ST3, HSD17B4, HTR2C, HYDIN, IFT54, IGDCC3, IGFBP7, IGSF22, IL1R1, IL22RA1, IL31RA, ING4, INPP5B, INTS3, INTS4, INVS, IPO7, IQCJ, IQSEC3, ITCH, ITGA6, ITGAE, ITGAM, ITPK1, ITPR3, ITSN2, KANK4, KASH5, KCMF1, KCNA6, KCNB1, KCNT2, KCTD20, KDM1B, KDM4C, KHDRBS3, KIAA1671, KIDINS220, KIF1C, KIF24, KIF4A, KIZ, KLF1, KLHDC10, KLHL17, KRT18, KRT6C, KRT80, LAMA4, LAPTM4B, LARGE1, LCE1E, LCT, LDB2, LHFPL6, LHX2, LIG1, LIMCH1, LINGO3, LLPH, LMBRD2, LMTK2, LOC124900286, LONRF3, LPAR5, LPCAT2, LPCAT3, LRCH1, LRGUK, LRMDA, LRP11, LRRC40, LRRC49, LSMEM2, LTBP1, LTC4S, LY86, LYG2, LYPD6, MACF1, MACROD2, MAML1, MAN1C1, MAP2, MAP3K13, MAP3K14, MAP7, MAP7D3, MARCHF4, MARCHF6, MARK3, MAST1, MATN2, MAU2, MDN1, ME1, MED13L, MEIS3, METTL27, METTL8, MGAT3, MIEF1, MIPEP, MKS1, MLLT10, MMP1, MMP27, MMP8, MOGAT2, MORC2, MORN1, MRPL43, MTA3, MTAP, MTHFD2, MTMR14, MTPAP, MTUS2, MUC17, MXRA7, MYH8, MYO1B, MYO1F, MYOM3, N4BP2, N4BP3, NAA40, NAXD, NBN, NCF4, NCKAP1L, NCOA6, NDEL1, NDFIP1, NDUFA12, NEURL1, NF1, NHS, NKAIN3, NLGN4X, NOC2L, NOP53, NOS1AP, NPAS3, NR6A1, NRXN1, NRXN3, NSF, NSFL1C, NSMCE2, NTPCR, NUBPL, NUDCD1, NYX, OAT, ODAD1, ODAD4, OPTN, OTUB2, OTULINL, PACS1, PACSIN3, PAFAH1B1, PALD1, PAM, PAWR, PAX3, PAX5, PAX8, PBX3, PCBP3, PCF11, PCP4, PCSK4, PCSK5, PDE4DIP, PDE6D, PDE8B, PDIA3, PDLIM1, PDPK1, PDXDC1, PDZD2, PDZD7, PDZRN3, PEAK1, PELI2, PEMT, PEX14, PFAS, PGGT1B, PHF14, PHKG1, PIGN, PIGU, PIK3C2A, PIK3R4, PITPNA, PLA2G6, PLCE1, PLEC, PLEKHA5, PLEKHA7, PLEKHM3, PLK1, PMEL, PNPLA2, POLA1, POLN, POLR1B, POU2F2, PPARD, PPFIA2, PPIP5K1, PPIP5K2, PPP1R10, PPP1R3F, PPP2CA, PPP2R3A, PRKAA1, PRKCA, PRUNE1, PSMA5, PSMB2, PSMC2, PTEN, PTGER3, PTH2R, PTPN13, PUS7, PWWP2A, RAB11FIP4, RAB1A, RABEP2, RABGEF1, RAD51B, RANBP9, RAPGEF1, RASA1, RASGRP3, RASSF3, RBM19, RCN3, RCOR1, REEP1, REL, RELN, REPS2, RGS20, RGS6, RIC1, RIMKLB, RIOK1, RIPOR2, RIPOR3, RMDN2, RMI2, RNF168, RNF214, RNF6, ROBO2, ROR1, RP2, RPS19, RPS6, RRBP1, RSRC1, RSU1, RTTN, RUNX1, RYR3, S1PR4, SAFB, SAMD12, SBF2, SBSPON, SCML4, SCN8A, SDCCAG8, SEC14L3, SEC23B, SEC61A2, SELENOI, SEMA4A, SEMA4F, SEMA4G, SEMA6A, SEMA7A, SEPTIN14, SERPINE2, SEZ6L, SGMS1, SGSM3, SHANK2, SHB, SHBG, SHISAL1, SHOC2, SIAH1, SIGLEC6, SIKE1, SIPA1L3, SKAP1, SLC11A2, SLC13A5, SLC16A2, SLC16A3, SLC18B1, SLC22A11, SLC25A12, SLC25A21, SLC25A36, SLC2A1, SLC35D4, SLC35E2B, SLC3A2, SLC4A1, SLC4A10, SLC4A5, SLC60A1, SLC6A4, SLC8A2, SLCO1B3, SLCO3A1, SLIT3, SLITRK2, SMAD6, SMARCA4, SMARCC1, SMG1, SMG6, SMIM9, SMOC1, SMPDL3B, SMYD3, SND1, SPATA2, SPATC1, SPIC, SPIDR, SPRED2, SPRYD3, SRPK2, SRRM3, SRRM4, SSX1, ST6GALNAC5, STAG1, STK3, STK4, STOX1, STPG2, STRADB, STX12, STX5, STX6, SUMF1, SUOX, SUZ12, SV2B, SVEP1, SYCP1, SYNCRIP, SYNE2, SYNJ1, SYT1, SYTL3, SZRD1, TAF1, TAF1A, TAF6L, TAFA1, TANC1, TANC2, TAPBPL, TBC1D20, TBC1D21, TBC1D25, TBC1D8, TBCA, TBCK, TBXAS1, TCEA1, TCEANC2, TCF7, TCFL5, TEAD1, TECR, TEKT5, TENM3, TET1, TET2, TGFBR3, TGM1, THAP4, TIAM1, TIMP3, TINAG, TLK1, TLN1, TM9SF3, TMBIM4, TMC1, TMCO4, TMEM116, TMEM117, TMEM120B, TMEM63B, TMEM87A, TMPRSS12, TNIK, TNPO1, TOM1L2, TONSL, TPH1, TPK1, TPRG1, TPST1, TRAPPC10, TRIM62, TRIM73, TRIOBP, TRPC4AP, TRPM7, TRPV3, TSEN15, TSPAN4, TSPAN7, TSPAN8, TTLL5, TTN, TUSC3, TYK2, UBAC2, UBAP1, UBE2D2, UBE2W, UBLCP1, UBP1, UBR2, UBR3, UBXN7, UNC119B, UNC13C, UPRT, USP32, USP37, USP45, USP49, USP50, USP54, UTP23, VAV3, VCL, VCP, VDAC1, VEPH1, VPS13B, VPS13C, VPS53, VSTM2B, VWA3B, WASHC2C, WDPCP, WDR62, WFDC2, WNK2, WNT9B, WRAP73, WWC2, XKR8, XKRX, XPC, YBX3, YEATS2, ZBBX, ZBTB17, ZBTB38, ZBTB8A, ZC3H8, ZDHHC14, ZFP64, ZHX1, ZKSCAN5, ZMPSTE24, ZMYM4, ZNF142, ZNF143, ZNF160, ZNF169, ZNF181, ZNF233, ZNF343, ZNF382, ZNF384, ZNF385D, ZNF394, ZNF415, ZNF45, ZNF599, ZNF619, ZNF655, ZNF665, ZNF704, ZNF785, ZNF789, ZNF799, ZNF81, ZPBP, ZSCAN25

Column: gb-2013-14-8-r87-S4.TSV--gene2
Caption: For comparison purposes, we ran nFuse-0.1.**4**  Additional file 4A list of 1,994 candidate gene fusions predicted by nFuse-0.1.4  Click here for file
Genes (802): A2M, ABCC5, ABCG5, ABHD16A, ABL1, ACER3, ACOT7, ACOX3, ACP1, ACTN4, ACTR2, ACVR1, ADAM23, ADAMTS10, ADAMTS2, ADGRE3, ADGRF3, ADGRL2, ADGRL4, ADK, AFF3, AFG3L2, AGAP4, AGBL2, AGBL4, AGPS, AHCYL2, AIRE, AKNA, ALDH1A2, ALDH7A1, ALKBH3, ALMS1, ALPK3, ALS2, AMBRA1, ANK2, ANK3, ANKMY2, ANO2, ANXA13, ANXA9, AP1G1, ARHGAP39, ARHGEF11, ARHGEF3, ARMCX4, ARNT2, ASAP3, ASB18, ASCC1, ASH1L, ASIC2, ASMTL, ASXL3, ATF7, ATG10, ATOSB, ATP10A, ATP11B, ATP13A3, ATP2B2, ATP2B4, ATP6V0A1, ATP6V0E1, ATP6V1A, ATP7A, ATP9B, ATRN, ATXN2L, ATXN7L1, AVL9, AZIN1, B3GAT3, B4GALT1, B4GALT5, BCAM, BCAR3, BCL2, BDH2, BIN1, BMPR1A, BMPR2, BOLL, BPI, BRD3, BRDT, BUB1, C11orf65, C1R, C6orf132, C8orf76, CA10, CACNA1A, CACNA1B, CADPS, CAMKV, CAMTA1, CAPZB, CASK, CASZ1, CATSPERB, CATSPERD, CCDC126, CCDC146, CCDC148, CCDC88C, CCDC92, CCNJL, CCT6A, CD19, CD96, CD99, CDC25B, CDC42EP1, CDH12, CDHR3, CDK17, CDK19, CDK5RAP1, CDK7, CDKL5, CEP120, CES1, CFAP20, CFAP263, CGNL1, CHAF1A, CHD8, CHD9, CHMP5, CHMP6, CHPF, CHRNA9, CHST12, CHST8, CLIC4, CLK2, CLSTN2, CLTA, CLVS1, CMC1, CMSS1, CNOT6L, CNTLN, CNTNAP2, CNTNAP5, COL11A1, COL12A1, COL15A1, COL18A1, COL19A1, COL21A1, COL23A1, COL26A1, COL27A1, COL5A3, COLEC11, COMMD1, CORIN, CORO2B, COX10, COX16, CPNE4, CRABP2, CREBRF, CRHR2, CRTC1, CSDE1, CSMD2, CSMD3, CSNK1A1, CSTPP1, CTDSP2, CWC27, CYP4F3, CYTH1, DAAM1, DAAM2, DAB2IP, DAD1, DCAF6, DCAF8, DCTN4, DDB2, DDHD1, DDX4, DENND1A, DERA, DGCR2, DGLUCY, DIAPH2, DIP2B, DIS3L2, DLG2, DLGAP4, DNAAF9, DNAH17, DNAJA1, DNAJC8, DNASE1L1, DNM2, DOK5, DOK6, DPPA3, DPYD, DSC3, DSCAM, DSCAML1, DST, DTWD2, DTX2, DYNC2H1, EBF4, EFCAB5, EFCAB6, EHMT1, EIF1AY, EIF2AK1, EIF2B3, EIF3H, ELAVL1, ELMO2, ENOX1, EPB41, EPB41L1, EPHA10, EPHA6, EPS15, EPSTI1, ERCC8, ERI3, ERLIN2, ETF1, EVA1C, EXOC4, EXOSC1, EYA2, F3, F8, FAF1, FAF2, FAM178B, FAM181A, FAM185A, FAM81B, FANCC, FBXO36, FCGR1A, FCSK, FER, FER1L6, FERMT2, FGF14, FGF18, FGF2, FGR, FHAD1, FLT1, FLT3, FLT4, FMR1NB, FOXO3, FRY, FSCN1, FUT4, FXYD7, G3BP1, GAB1, GAB3, GABARAPL1, GALNT16, GALNT2, GAPVD1, GAREM2, GCNT2, GIGYF2, GLB1, GLDC, GLDN, GLRA1, GLRB, GNA13, GNE, GNPDA1, GOLGA4, GOLM1, GOLT1A, GPATCH8, GPC3, GPHN, GRAMD1B, GRHL2, GRK3, GRM3, GRM4, GRM5, GSDMC, GTF2H1, GTF2IRD1, H2AZ2, HADHB, HAGHL, HAT1, HBS1L, HDAC8, HEATR6, HECTD3, HGSNAT, HIBCH, HIPK2, HM13, HMGCL, HOXC12, HOXC13, HOXC9, HRH1, HSD17B12, HSD17B4, HSFY1, HTR2C, HYDIN, IGSF11, IGSF23, IL17RC, IL1R1, ILRUN, IMMP2L, INPP4A, INSIG2, INTS4, IQCF1, IRF2, IRX6, ITGAM, ITPK1, ITSN2, JAK3, KALRN, KASH5, KCMF1, KCNA2, KCNT2, KCTD20, KDM4C, KIAA0825, KIAA1217, KIF4A, KIZ, KLF12, KLHL27, LAPTM4B, LARS1, LBP, LCT, LDB2, LETM1, LGMN, LHFPL3, LHFPL6, LHPP, LIG1, LIMA1, LMAN2, LMNA, LONRF3, LPAR3, LPAR5, LPCAT3, LRBA, LRCH1, LRIG2, LRMDA, LRP11, LRRC40, LRRC4B, LRRFIP2, LTBP1, LYST, M1AP, MACF1, MACROD2, MAEA, MAGI1, MAGI2, MANEAL, MAP2, MAP2K5, MAP3K13, MAP3K14, MAP4K5, MAP7D3, MAPKAP1, MAPKAPK5, MARCHF9, MAST1, MAST2, MATN2, MCM8, ME3, MED13L, MEIOB, MEIS2, MERTK, MFNG, MIPEP, MLLT10, MLXIP, MMP1, MNAT1, MOGAT2, MOSMO, MRPL13, MSH4, MSMO1, MSRB3, MTHFD1L, MTMR8, MTO1, MTPAP, MXRA7, MYH8, MYH9, MYL4, MYO1B, MYO1F, N4BP3, NAXD, NCKAP1L, NCOA2, NCOA6, NDEL1, NDUFS4, NEK1, NEK10, NEK4, NEURL1, NF1, NFXL1, NHS, NIPBL, NKAIN3, NLGN1, NLGN4Y, NLRC3, NME8, NMT2, NOC2L, NOL4, NOP2, NOSIP, NOTCH2, NPSR1, NPTN, NRF1, NRXN1, NRXN3, NT5C2, NT5DC1, NUBPL, NUDCD1, NUP54, NYX, OAT, OBSCN, ODAD1, ODAD4, OGDH, OPHN1, OS9, OSBPL10, PACS1, PAG1, PAIP1, PALM, PARP4, PASD1, PBX1, PBX3, PCBP3, PCDH1, PCDH11Y, PCED1B, PCF11, PCM1, PCMTD2, PCSK5, PCSK6, PCYT1A, PDE4DIP, PDE6D, PDE7B, PDE8A, PDGFRA, PDPK1, PEAK1, PELI2, PEX14, PHACTR3, PHF14, PHKG1, PIGU, PIK3C2A, PIK3C2G, PIK3R4, PILRA, PITPNA, PITRM1, PKNOX2, PKP2, PLAGL1, PLCE1, PLEKHA5, PLEKHN1, PNPLA2, PNPLA8, POGZ, POLN, POLR3A, POLRMT, POM121L12, POU2F2, PPFIA2, PPP2R3A, PRDX3, PRG4, PRKAA1, PRKAG2, PRKG1, PROCR, PROK1, PROKR1, PRPF3, PRPF40A, PRRC2A, PRUNE1, PRXL2A, PSMC2, PTEN, PTGR2, PTK7, PTPN13, PTPRF, PTPRG, PTPRM, PUS7, QRICH1, RABGAP1L, RABGEF1, RALGAPA1, RANBP9, RAP1A, RAPGEF1, RASSF3, RASSF6, RBL1, RBM19, RBP7, RCAN1, RCL1, REC114, REEP1, RELN, RETREG1, RGPD6, RGS22, RGS6, RGS9, RIMKLB, RIOK1, RMDN2, RNASET2, RNF214, RNF227, RNF31, RNF4, ROBO2, ROR1, RORA, RPA3, RPL26L1, RPS19, RPS6, RPTOR, RRBP1, RSRC1, RUNX1, RYR2, RYR3, S1PR3, SAFB, SAMD13, SART1, SCCPDH, SCD, SCFD2, SCMH1, SCP2, SEC23B, SELENOI, SEMA3A, SEMA3D, SEPTIN14, SERF1A, SERGEF, SERPINE2, SEZ6L, SF3B5, SHANK1, SHB, SHROOM3, SIGLEC6, SIKE1, SLC10A1, SLC12A8, SLC13A5, SLC16A2, SLC18A1, SLC22A11, SLC24A2, SLC24A4, SLC25A12, SLC25A21, SLC26A8, SLC2A1, SLC38A4, SLC3A2, SLC4A1, SLC4A10, SLC71A2, SLCO3A1, SLFN12, SLIT3, SMAD2, SMAD3, SMAP1, SMCHD1, SMG1, SMG6, SMIM9, SMU1, SNAP23, SNIP1, SNTB1, SNTB2, SNW1, SNX27, SNX31, SORBS1, SP1, SPATA16, SPG11, SPIC, SPMIP10, SPMIP4, SPOPL, SPRED2, SRPK2, ST6GAL2, ST6GALNAC5, ST7, ST8SIA2, STAM2, STAU2, STK3, STX18, STX5, STX6, STXBP5, SUGP1, SUOX, SVEP1, SYCP1, SYN3, TAF1, TAF1A, TAFA4, TANC2, TARS2, TASP1, TATDN2, TATDN3, TBCK, TBK1, TBX15, TBX20, TCF7, TCF7L1, TCFL5, TECR, TEKT5, TET1, TEX36, TGFA, TGM1, THSD4, TIAM1, TIMP3, TINAG, TINAGL1, TLCD4, TLE4, TLK2, TMC1, TMCO4, TMEM117, TMEM267, TMEM43, TMEM87A, TMEM9B, TNFRSF11A, TNR, TNRC18, TOGARAM1, TONSL, TP53BP1, TPK1, TPMT, TPRG1, TREX1, TRIM24, TRIM9, TRPC4AP, TRPM3, TRRAP, TSEN15, TSPAN9, TTC1, TTLL12, TUBB6, TULP3, TULP4, UBAP1, UBE2A, UBE2G1, UBE2W, UBR2, UEVLD, UGGT1, ULK4, UNC119B, UNC13C, UNC5D, USH2A, USP20, USP37, USP47, USP49, USP50, UST, UTP23, UVRAG, VAV3, VDAC1, VIRMA, VPS13B, VPS33A, VPS37C, VPS45, VSTM2B, VWA3B, VWA8, WARS1, WASHC5, WDFY3, WDR35, WNT9B, WRAP73, WWP1, XPO7, XPR1, XRCC4, XYLT1, YBX1, ZBTB1, ZBTB17, ZBTB38, ZBTB8A, ZC3H3, ZKSCAN5, ZMPSTE24, ZNF142, ZNF160, ZNF181, ZNF267, ZNF333, ZNF343, ZNF347, ZNF382, ZNF384, ZNF45, ZNF484, ZNF491, ZNF536, ZNF574, ZNF619, ZNF655, ZNF680, ZNF704, ZNF785, ZNF789, ZSWIM5

Column: gb-2013-14-8-r87-S4.TSV--gene_name1
Caption: For comparison purposes, we ran nFuse-0.1.**4**  Additional file 4A list of 1,994 candidate gene fusions predicted by nFuse-0.1.4  Click here for file
Genes (795): ABCA4, ABCC5, ABCG5, ABHD16A, ABL1, ABR, ACBD5, ACOT7, ACP1, ACSL4, ACTR2, ACTR3B, ACVR1, ADAM23, ADAMTS10, ADAMTS2, ADAT2, ADCK1, ADGRE3, ADGRF5, ADTRP, AFDN, AFF3, AFG3L2, AGBL2, AGPS, AIRE, AKAP12, AKT3, ALDH1A2, ALKAL2, ALMS1, ALPL, ANKHD1, ANKRD26, ANKRD6, ANKS1B, ANO2, ANXA13, ANXA9, AP3B1, APOL1, ARHGAP10, ARHGAP19, ARHGAP45, ARHGEF10L, ARHGEF11, ARL13A, ARMCX4, ARRB1, ARRDC1, ASAP2, ASAP3, ASH1L, ASIC2, ASMTL, ASXL3, ATF7, ATG10, ATL1, ATP23, ATP2B2, ATP2B4, ATP6V0A1, ATP6V0E1, ATP6V1A, ATP7A, ATP8A2, B4GALT5, BABAM2, BACH2, BAIAP2L2, BANP, BBS1, BCAS3, BCL2, BCORL1, BDP1, BICC1, BLVRA, BOLL, BRD3, C11orf65, C6orf132, C8orf76, CA10, CA6, CAB39L, CACNA1B, CACNA2D4, CAMK2D, CAPZB, CASZ1, CATSPERD, CBLC, CCDC197, CCNJL, CD19, CD99, CDC14B, CDC42BPB, CDH3, CDK17, CDK19, CDK7, CDKL5, CDO1, CDS2, CEACAM16, CEMIP, CEMIP2, CENPI, CERCAM, CFAP251, CFD, CGNL1, CHD7, CHD9, CHRDL1, CHRM1, CHRNA9, CHST9, CLGN, CLIP1, CLN3, CLNS1A, CLPTM1, CLPX, CLSTN2, CLTC, CLVS1, CLYBL, CMPK1, CMSS1, CNGB1, CNOT4, CNST, CNTNAP2, CNTNAP4, CNTNAP5, COL11A2, COL12A1, COL23A1, COL27A1, COL5A3, COMMD1, COP1, CORO2B, CPNE5, CRABP2, CREBRF, CRK, CSNK1A1, CSNK1D, CTNNBIP1, CTNND1, CYP4F3, DAAM1, DAD1, DAP3, DCHS2, DDR2, DDX21, DDX54, DENND5A, DENND5B, DERA, DERL1, DGCR2, DIP2B, DIS3L, DIS3L2, DLG2, DNAH10, DNAH12, DNAJA1, DNAJC27, DNM2, DOK5, DPM1, DPPA3, DRC11, DSC3, DSCAM, DSCAML1, DST, DTWD2, DTX2, DYNC2H1, DYNLL1, EED, EFCAB5, EFCAB6, EHMT1, EIF2B3, EIF3A, EIF3H, EIF4G3, ELAVL2, ELMO2, ELOVL5, EPB41L1, EPS15, EPX, ERCC5, ERI3, ESPN, ETF1, EVI5, EXOC4, EYA1, EYA3, F8, FBLN1, FBLN7, FBXO36, FCHO2, FER, FER1L6, FERMT2, FGD6, FGF18, FHIT, FHL3, FIP1L1, FLACC1, FLNB, FLNC, FLT3, FMNL2, FMR1NB, FNDC3A, FOXO3, FOXP1, FSTL3, FXYD7, G3BP1, GAB3, GAGE12I, GALNT13, GALNT2, GAREM2, GDF7, GGH, GIGYF2, GIPC2, GLB1, GNA13, GNB4, GNE, GNPTAB, GOT1L1, GPATCH8, GPC3, GPHN, GPHRA, GPHRB, GRAMD1B, GRB2, GRIA2, GRID2, GRIN3A, GRINA, GRM4, GRM5, GSR, GUCY1A2, H2AZ2, HAAO, HADHB, HAGHL, HARS1, HBS1L, HDAC8, HECTD3, HES2, HFM1, HGSNAT, HIBCH, HIF1AN, HIPK2, HMGCL, HNRNPC, HOMER2, HOOK3, HOXC13, HRH1, HS6ST3, HSD17B4, HTR2C, HYDIN, IFT54, IGDCC3, IGFBP7, IGSF22, IL1R1, IL22RA1, IL31RA, ING4, INPP5B, INTS3, INTS4, INVS, IPO7, IQCJ, IQSEC3, ITCH, ITGA6, ITGAE, ITGAM, ITPK1, ITPR3, ITSN2, KANK4, KASH5, KCMF1, KCNA6, KCNB1, KCNT2, KCTD20, KDM1B, KDM4C, KHDRBS3, KIAA1671, KIDINS220, KIF1C, KIF24, KIF4A, KIZ, KLF1, KLHDC10, KLHL17, KLHL22, KRT6C, KRT80, LAMA4, LAPTM4B, LARGE1, LCE1E, LCT, LDB2, LHFPL6, LHX2, LIG1, LIMCH1, LINGO3, LLPH, LMBRD2, LMTK2, LONRF3, LPAR5, LPCAT2, LPCAT3, LRCH1, LRGUK, LRMDA, LRP11, LRRC40, LRRC49, LSMEM2, LTBP1, LTC4S, LY86, LYG2, LYN, LYPD6, MACF1, MACROD2, MAML1, MAN1C1, MAP2, MAP3K13, MAP3K14, MAP7, MAP7D3, MARCHF4, MARCHF6, MARK3, MAST1, MATN2, MAU2, MDN1, ME1, MED13L, MEIS3, METTL27, METTL8, MGAT3, MIEF1, MIPEP, MKS1, MLLT10, MMP1, MMP27, MMP8, MOGAT2, MORC2, MORN1, MRPL43, MTA3, MTAP, MTHFD2, MTMR14, MTPAP, MTUS2, MUC17, MXRA7, MYH8, MYO1B, MYO1F, MYOM3, N4BP2, NAA40, NAXD, NBN, NCF4, NCKAP1L, NCOA6, NDEL1, NDFIP1, NDUFA12, NEURL1, NF1, NHS, NKAIN3, NLGN4X, NOC2L, NOP53, NOS1AP, NPAS3, NR6A1, NRXN1, NRXN3, NSF, NSFL1C, NSMCE2, NTPCR, NUBPL, NUDCD1, NUDT3, NYX, OAT, ODAD1, ODAD4, OPN1MW, OPTN, OTUB2, OTULINL, PACS1, PACSIN3, PAFAH1B1, PALD1, PAM, PAWR, PAX3, PAX5, PAX8, PBX3, PCBP3, PCF11, PCP4, PCSK4, PCSK5, PDE4DIP, PDE6D, PDE8B, PDIA3, PDLIM1, PDPK1, PDXDC1, PDZD2, PDZD7, PDZRN3, PELI2, PEMT, PEX14, PFAS, PGGT1B, PHF14, PHKG1, PIGN, PIGU, PIK3C2A, PIK3R4, PIP4K2B, PITPNA, PLA2G6, PLCE1, PLEC, PLEKHA5, PLEKHA7, PLEKHM3, PLK1, PMEL, PNPLA2, POLA1, POLN, POLR1B, POU2F2, PPARD, PPFIA2, PPIP5K1, PPIP5K2, PPP1R10, PPP1R3F, PPP2CA, PPP2R3A, PRKAA1, PRKCA, PRUNE1, PSMA5, PSMB2, PSMC2, PTEN, PTGER3, PTH2R, PTPN13, PTPN20, PUS7, PWWP2A, RAB11FIP4, RAB1A, RABEP2, RABGEF1, RAD51B, RANBP9, RAPGEF1, RASA1, RASGRP3, RASSF3, RBM19, RCN3, RCOR1, REEP1, REL, RELN, REPS2, RGL2, RGS20, RGS6, RIC1, RIMKLB, RIOK1, RIPOR2, RIPOR3, RMDN2, RMI2, RNF168, RNF214, RNF6, ROBO2, ROR1, RP2, RPS6, RRBP1, RSRC1, RSU1, RTTN, RUNX1, RYR3, S1PR4, SAFB, SAMD12, SBF2, SBSPON, SCML4, SCN8A, SDCCAG8, SEC14L3, SEC23B, SEC61A2, SEMA4A, SEMA4F, SEMA4G, SEMA6A, SEMA7A, SEPTIN14, SERPINE2, SEZ6L, SGMS1, SGSM3, SHANK2, SHB, SHBG, SHISAL1, SHOC2, SIAH1, SIGLEC6, SIPA1L3, SKAP1, SLC11A2, SLC13A5, SLC16A2, SLC16A3, SLC18B1, SLC22A11, SLC25A12, SLC25A21, SLC25A36, SLC2A1, SLC35D4, SLC3A2, SLC4A1, SLC4A10, SLC4A5, SLC60A1, SLC6A4, SLC8A2, SLCO1B3, SLCO3A1, SLIT3, SLITRK2, SMAD6, SMARCA4, SMARCC1, SMG1, SMG6, SMOC1, SMPDL3B, SMYD3, SND1, SNX29, SPATA2, SPATC1, SPIC, SPIDR, SPRED2, SPRYD3, SRPK2, SRRM4, SSX1, ST6GALNAC5, STAG1, STK3, STK4, STOX1, STPG2, STRADB, STX12, STX5, STX6, SUMF1, SUOX, SUZ12, SV2B, SVEP1, SYCP1, SYNCRIP, SYNE2, SYNJ1, SYT1, SYTL3, SZRD1, TAF1, TAF1A, TAF6L, TAFA1, TANC1, TANC2, TAPBPL, TBC1D20, TBC1D21, TBC1D25, TBC1D8, TBCA, TBXAS1, TCEANC2, TCF7, TCFL5, TEAD1, TECR, TEKT5, TET1, TET2, TGFBR3, TGM1, THAP4, TIAM1, TIMP3, TINAG, TLK1, TLN1, TM9SF3, TMBIM4, TMC1, TMCO4, TMEM116, TMEM117, TMEM120B, TMEM63B, TMEM87A, TMPRSS12, TNIK, TNPO1, TOM1L2, TONSL, TPH1, TPK1, TPRG1, TPST1, TRAPPC10, TRIM62, TRIM73, TRIOBP, TRPC4AP, TRPM7, TRPV3, TSEN15, TSPAN4, TSPAN7, TSPAN8, TTLL5, TTN, TUSC3, TYK2, UBAC2, UBAP1, UBE2D2, UBE2W, UBLCP1, UBP1, UBR2, UBR3, UBXN7, UNC119B, UNC13C, UPRT, USP32, USP37, USP45, USP49, USP50, USP54, UTP23, VAV3, VCL, VCP, VDAC1, VEPH1, VPS13B, VPS13C, VPS53, VSTM2B, VWA3B, WASHC2C, WDPCP, WDR62, WFDC2, WNK2, WNT9B, WRAP73, WWC2, XKR8, XKRX, XPC, YBX3, YEATS2, ZBBX, ZBTB17, ZBTB38, ZBTB8A, ZC3H8, ZDHHC14, ZFP64, ZHX1, ZKSCAN5, ZMPSTE24, ZMYM4, ZNF142, ZNF143, ZNF160, ZNF169, ZNF181, ZNF233, ZNF343, ZNF382, ZNF384, ZNF385D, ZNF394, ZNF415, ZNF45, ZNF578, ZNF585B, ZNF599, ZNF619, ZNF655, ZNF665, ZNF674, ZNF688, ZNF704, ZNF789, ZNF799, ZNF81, ZPBP, ZSCAN25

Column: gb-2013-14-8-r87-S4.TSV--gene_name2
Caption: For comparison purposes, we ran nFuse-0.1.**4**  Additional file 4A list of 1,994 candidate gene fusions predicted by nFuse-0.1.4  Click here for file
Genes (799): A2M, ABCC5, ABCG5, ABHD16A, ABL1, ACER3, ACOT7, ACOX3, ACP1, ACTN4, ACTR2, ACVR1, ADAM23, ADAMTS10, ADAMTS2, ADGRE3, ADGRF3, ADGRL2, ADGRL4, ADK, AFF3, AFG3L2, AGAP4, AGBL2, AGBL4, AGPS, AHCYL2, AIRE, AKNA, ALDH1A2, ALDH7A1, ALKBH3, ALMS1, ALPK3, ALS2, AMBRA1, ANK2, ANK3, ANKMY2, ANO2, ANXA13, ANXA9, AP1G1, ARHGEF11, ARHGEF3, ARMCX4, ARNT2, ASAP3, ASB18, ASCC1, ASH1L, ASIC2, ASMTL, ASXL3, ATF7, ATG10, ATOSB, ATP10A, ATP11B, ATP13A3, ATP2B2, ATP2B4, ATP6V0A1, ATP6V0E1, ATP6V1A, ATP7A, ATP9B, ATRN, ATXN2L, ATXN7L1, AVL9, AZIN1, B3GAT3, B4GALT1, B4GALT5, BCAM, BCAR3, BCL2, BDH2, BIN1, BMPR1A, BMPR2, BOLL, BPI, BRD3, BRDT, BUB1, C11orf65, C6orf132, C8orf76, CA10, CACNA1A, CACNA1B, CADPS, CAMKV, CAMTA1, CAPZB, CASK, CASZ1, CATSPERB, CATSPERD, CCDC126, CCDC146, CCDC148, CCDC88C, CCDC92, CCNJL, CCT6A, CD19, CD96, CD99, CDC25B, CDC42EP1, CDH12, CDK17, CDK19, CDK5RAP1, CDK7, CDKL5, CEP120, CFAP20, CFAP263, CFAP47, CGNL1, CHAF1A, CHD8, CHD9, CHMP5, CHMP6, CHPF, CHRNA9, CHST12, CHST8, CLIC4, CLK2, CLSTN2, CLTA, CLVS1, CMC1, CMSS1, CNOT6L, CNTLN, CNTNAP2, CNTNAP5, COL11A1, COL12A1, COL15A1, COL18A1, COL19A1, COL21A1, COL23A1, COL26A1, COL27A1, COL5A3, COLEC11, COMMD1, CORIN, CORO2B, COX10, COX16, CPNE4, CRABP2, CREBRF, CRHR2, CRTC1, CSDE1, CSMD2, CSMD3, CSNK1A1, CSTPP1, CT45A3, CTDSP2, CWC27, CYFIP1, CYP4F3, CYTH1, DAAM1, DAAM2, DAB2IP, DAD1, DCAF6, DCAF8, DCTN4, DDB2, DDHD1, DDX4, DENND1A, DERA, DGCR2, DGLUCY, DIAPH2, DIP2B, DIS3L2, DLG2, DLGAP4, DNAAF9, DNAH17, DNAJA1, DNAJC8, DNASE1L1, DNM2, DOK5, DOK6, DPPA3, DPYD, DSC3, DSCAM, DSCAML1, DST, DTWD2, DTX2, DYNC2H1, EBF4, EFCAB5, EFCAB6, EHMT1, EIF1AY, EIF2AK1, EIF2B3, EIF3H, ELAVL1, ELMO2, ENOX1, EPB41, EPB41L1, EPHA10, EPHA6, EPS15, EPSTI1, ERCC8, ERI3, ERLIN2, ETF1, EVA1C, EXOC4, EXOSC1, EYA2, F3, F8, FAF1, FAF2, FAM178B, FAM181A, FAM185A, FAM81B, FANCC, FBXO36, FCGR1A, FCSK, FER, FER1L6, FERMT2, FGF14, FGF18, FGF2, FGR, FHAD1, FLT1, FLT3, FLT4, FMR1NB, FOXO3, FRY, FSCN1, FUT4, FXYD7, G3BP1, GAB1, GAB3, GAGE12I, GALNT16, GALNT2, GAPVD1, GAREM2, GCNT2, GIGYF2, GLB1, GLDC, GLDN, GLRA1, GLRB, GNA13, GNE, GNPDA1, GOLGA4, GOLM1, GOLT1A, GPATCH8, GPC3, GPHN, GPHRB, GRAMD1B, GRHL2, GRK3, GRM3, GRM4, GRM5, GSDMC, GTF2H1, GTF2IRD1, H2AZ2, H4C1, HADHB, HAGHL, HAT1, HBS1L, HDAC8, HEATR6, HECTD3, HGSNAT, HIBCH, HIPK2, HM13, HMGCL, HOXC12, HOXC13, HOXC9, HRH1, HSD17B12, HSD17B4, HSFY1, HTR2C, HYDIN, IGSF11, IL17RC, IL1R1, ILRUN, IMMP2L, INPP4A, INSIG2, INTS4, IQCF1, IRF2, IRX6, ITGAM, ITPK1, ITSN2, JAK3, KALRN, KASH5, KCMF1, KCNA2, KCNT2, KCTD20, KDM4C, KIAA0825, KIAA1217, KIF4A, KIZ, KLF12, KLHL22, KLHL27, LAPTM4B, LARS1, LBP, LCT, LDB2, LETM1, LGMN, LHFPL3, LHFPL6, LHPP, LIG1, LIMA1, LMAN2, LMNA, LONRF3, LPAR3, LPAR5, LPCAT3, LRBA, LRCH1, LRIG2, LRMDA, LRP11, LRRC40, LRRC4B, LRRFIP2, LTBP1, LYST, M1AP, MACF1, MACROD2, MAEA, MAGI2, MANEAL, MAP2, MAP2K5, MAP3K13, MAP3K14, MAP4K5, MAP7D3, MAPKAP1, MAPKAPK5, MARCHF9, MAST1, MAST2, MATN2, MCM8, ME3, MED13L, MEIOB, MEIS2, MERTK, MFNG, MIPEP, MLLT10, MLXIP, MMP1, MNAT1, MOGAT2, MRPL13, MSH4, MSMO1, MSRB3, MTHFD1L, MTMR8, MTO1, MTPAP, MXRA7, MYH8, MYH9, MYL4, MYO1B, MYO1F, NAXD, NBPF8, NCKAP1L, NCOA2, NCOA6, NDEL1, NDUFS4, NEK1, NEK10, NEK4, NEURL1, NF1, NFXL1, NHS, NIPBL, NKAIN3, NLGN1, NLGN4Y, NLRC3, NME8, NMT2, NOC2L, NOL4, NOP2, NOSIP, NOTCH2, NPSR1, NPTN, NRF1, NRXN1, NRXN3, NT5C2, NT5DC1, NUBPL, NUDCD1, NUDT3, NUP54, NYX, OAT, OBSCN, ODAD1, ODAD4, OGDH, OPHN1, OS9, OSBPL10, PACS1, PAG1, PAIP1, PALM, PARP4, PASD1, PBX1, PBX3, PCBP3, PCDH1, PCDH11Y, PCDHA12, PCED1B, PCF11, PCM1, PCMTD2, PCSK5, PCSK6, PCYT1A, PDE4DIP, PDE6D, PDE7B, PDE8A, PDGFRA, PDPK1, PELI2, PEX14, PHACTR3, PHF14, PHKG1, PIGU, PIK3C2A, PIK3C2G, PIK3R4, PILRA, PITPNA, PITRM1, PKNOX2, PKP2, PLAGL1, PLCE1, PLEKHA5, PLEKHN1, PNPLA2, PNPLA8, POGZ, POLN, POLR3A, POLRMT, POU2F2, PPFIA2, PPP2R3A, PRDX3, PRG4, PRKAA1, PRKAG2, PRKG1, PROCR, PROK1, PROKR1, PRPF3, PRPF40A, PRRC2A, PRUNE1, PSMC2, PTEN, PTGR2, PTK7, PTPN13, PTPRF, PTPRG, PTPRM, PUS7, QRICH1, RABGAP1L, RABGEF1, RALGAPA1, RANBP9, RAP1A, RAPGEF1, RASSF3, RASSF6, RBL1, RBM19, RBP7, RCAN1, RCL1, REC114, REEP1, RELN, RETREG1, RGL2, RGPD6, RGS22, RGS6, RGS9, RIMKLB, RIOK1, RMDN2, RNASET2, RNF214, RNF31, RNF4, ROBO2, ROR1, RORA, RPA3, RPL26L1, RPS6, RRBP1, RSRC1, RUNX1, RYR2, RYR3, S1PR3, SAFB, SAMD13, SART1, SCCPDH, SCD, SCFD2, SCMH1, SCP2, SEC23B, SEMA3A, SEMA3D, SEPTIN14, SERF1A, SERGEF, SERPINE2, SEZ6L, SF3B5, SHANK1, SHB, SHROOM3, SIGLEC6, SLC10A1, SLC12A8, SLC13A5, SLC16A2, SLC18A1, SLC22A11, SLC24A2, SLC24A4, SLC25A12, SLC25A21, SLC26A8, SLC2A1, SLC35E2B, SLC38A4, SLC3A2, SLC4A1, SLC4A10, SLC71A2, SLCO3A1, SLFN12, SLIT3, SMAD2, SMAD3, SMAP1, SMCHD1, SMG1, SMG6, SMU1, SNAP23, SNIP1, SNTB1, SNTB2, SNW1, SNX27, SNX29, SNX31, SOCS7, SORBS1, SP1, SPATA16, SPG11, SPIC, SPMIP10, SPMIP4, SPOPL, SPRED2, SRPK2, ST6GAL2, ST6GALNAC5, ST7, ST8SIA2, STAM2, STAU2, STK3, STX18, STX5, STX6, STXBP5, SUGP1, SUOX, SVEP1, SYCP1, SYN3, TAF1, TAF1A, TAFA4, TANC2, TARS2, TASP1, TATDN2, TATDN3, TBK1, TBX15, TBX20, TCF7, TCF7L1, TCFL5, TECR, TEKT5, TET1, TEX36, TGFA, TGM1, THSD4, TIAM1, TIMP3, TINAG, TINAGL1, TLCD4, TLE4, TLK2, TMC1, TMCO4, TMEM117, TMEM254, TMEM267, TMEM43, TMEM87A, TMEM9B, TNFRSF11A, TNR, TOGARAM1, TONSL, TP53BP1, TPK1, TPMT, TPRG1, TREX1, TRIM24, TRIM9, TRPC4AP, TRPM3, TRRAP, TSEN15, TSPAN9, TTC1, TTLL12, TUBB6, TULP3, TULP4, UBAP1, UBE2A, UBE2G1, UBE2W, UBR2, UEVLD, UGGT1, ULK4, UNC119B, UNC13C, UNC5D, USH2A, USP20, USP37, USP47, USP49, USP50, UST, UTP23, UVRAG, VAV3, VDAC1, VIRMA, VPS13B, VPS33A, VPS37C, VPS45, VSTM2B, VWA3B, VWA8, WARS1, WASHC5, WDFY3, WDR35, WNT9B, WRAP73, WWP1, XPO7, XPR1, XRCC4, XYLT1, YBX1, ZBTB1, ZBTB17, ZBTB38, ZBTB8A, ZC3H3, ZKSCAN5, ZMPSTE24, ZNF142, ZNF160, ZNF181, ZNF267, ZNF333, ZNF343, ZNF347, ZNF382, ZNF384, ZNF45, ZNF484, ZNF491, ZNF536, ZNF574, ZNF578, ZNF585B, ZNF619, ZNF655, ZNF680, ZNF688, ZNF704, ZNF789, ZSWIM5
